Paper: PMC7810352
Source: Rummagene, which extracts columns of genes from supplementary tables. Genes are given as human symbols even where the study used another organism, and not in the table's order.

Column: NIHMS1649375-supplement-1649375_Supp_TabS1-S8.xlsx-Table_S6-Unnamed_6
Caption: simplex families sequenced to 35× coverage as part of the Simons Simplex Collection9 (SSC) (**Supplementary Table 1**)
Genes (30): HTATSF1 VSIG10 MNX1 DMRTA2 ARIH2 LURAP1L TRIOBP ADGRB2 FTCDNL1 FOXE1 DIP2C SMPD1 FOXC1 HNRNPUL2 USP4 KCNN3 POLG HEXIM1 FZD1 KDM8 HIC1 FOXO3 ATXN7 ASCL1 RPL14 FNBP4 SPTBN4 BPTF ZNF384 GDF7
